Paper: PMC10133250
Source: Rummagene, which extracts columns of genes from supplementary tables. Genes are given as human symbols even where the study used another organism, and not in the table's order.

Column: 41431_2022_Article_1261.nxml--Gene
Caption: the identification of more than 40 genes that are implicated in its development (Table **1**)  Genes of interest identified in cohorts of patients with congenital hypogonadotropic hypogonadism (CHH) or Kallmann Syndrome (KS), grouped by frequency (identified in >1% or <1% of patients in CHH/KS patient cohorts) and for known syndromes with associated CHH/KSFrequently Identified in Cohorts of CHH/KSFGFR1ANOS1 (KAL1)CHD7PROKR2GNRHRKISS1RTAC3TACR3FGF8FGF17PROK2CCDC141SEMA3AIL17RDAXLHS6ST1Less Frequently Identified in Cohorts of CHH/ KSGNRH1KISS1NDNFDCCNTN1KLBDUSP6SPRY4IGSF10FSHBLHBNSMF (NELF)WDR11SEMA7ASEMA3EPLXNA1FEZF1FLRT3TUBB3NROB1 (DAX1)LEPLEPRPCSK1Syndromes associated with CHH/ KSCHD7 – CHARGE syndromeDMXL2 - Polyendocrine-Polyneuropathy SyndromeOTUD4 - Gordon Holmes syndromeRNF216 - Gordon Holmes syndromePNPLA6 - Oliver-McFarlane/ Laurence-Moon SyndromePOLR3A - Hypomyelinating leukodystrophy-8 with hypogonadotropic hypogonadism (4H syndrome)POLR3B - Hypomyelinating leukodystrophy-8 with hypogonadotropic hypogonadism (4H syndrome)RAB3GAP1 – Warburg Micro syndromeandSOX10 - Waardenburg syndromeSOX11 – Coffin Siris SyndromeTBX3 – Ulnar-Mammary syndrome
Genes (36): IGSF10, LEPR, PROKR2, SEMA3A, KISS1, FLRT3, GNRHR, CCDC141, PLXNA1, FGF8, SEMA3E, CHD7, DUSP6, FGF17, LEP, PCSK1, DCC, SEMA7A, TUBB3, SPRY4, PROK2, AXL, LHB, GNRH1, FSHB, FGFR1, TAC3, HS6ST1, NTN1, KISS1R, KLB, FEZF1, WDR11, NDNF, IL17RD, TACR3
